Gene lists read by software from the paper's tables and supplementary files (Rummagene). Names were converted to human gene symbols, whatever the organism studied; row order is not kept.

Genes (7): MMP9, IL13, IL4, IL2, IL10, MMP3, IL6
Column: 13075_2015_Article_887.nxml--Biochemical_factor
Caption: participants with LBP (combined ESI and surgery cohorts) had serum IL-6 levels (0.52 ± 0.0**4**)  Serum biochemical factor levels of control or LBP subjects (geometric mean ± corresponding standard error, pg/ml)IL-1βIL-2IL-4IL-6IL-8IL-10IL-12p70IL-13TNF-αIFN-γMMP-1MMP-3MMP-9

Paper: PMC4718017
